Paper: PMC11129699
Gene lists read by software from the paper's tables and supplementary files (Rummagene). Names were converted to human gene symbols, whatever the organism studied; row order is not kept.

Column: am4c04077_si_001.pdf-6-CARD6
Genes (24): AGT, AHSG, ALB, APOA1, APOA4, C1R, C2, C5, F2, FABP5, FN1, GPX1, ITIH4, KLKB1, P2RX7, PLG, PON1, SCGB1A1, SERPINC1, SERPIND1, SERPINF2, SERPING1, UGDH, VTN

Column: am4c04077_si_001.pdf-7-Timepoint
Genes (25): AGT, AHSG, ALB, APOA1, APOA4, C1R, C2, C5, CARD6, F2, FABP5, FN1, GPX1, ITIH4, KLKB1, P2RX7, PLG, PON1, SCGB1A1, SERPINC1, SERPIND1, SERPINF2, SERPING1, UGDH, VTN
